Source: Rummagene, which extracts columns of genes from supplementary tables. Genes are given as human symbols even where the study used another organism, and not in the table's order.

Genes (10): ATM, BARD1, BRCA1, BRCA2, BRIP1, CHEK2, PALB2, RAD51C, RAD51D, TP53
Column: Supplemental_Tables_S1-S4.xlsx-Table_S2-Supplemental_Table_S2_Genes_and_regions_targeted_by_adaptive-sampling_sequencing; Supplemental_Tables_S1-S4.xlsx-Table_S3-Unnamed_5; Supplemental_Tables_S1-S4.xlsx-Table_S4-Supplemental_Table_S4_Gene_specific_primers_used_in_cDNA_synthesis

Paper: PMC11610570
